Paper: PMC1261262
Source: Rummagene, which extracts columns of genes from supplementary tables. Genes are given as human symbols even where the study used another organism, and not in the table's order.

Column: 1471-2164-6-130.nxml--Gene_ID
Caption: BRL, USA RNA isolation protocol and amplified by PCR with MY11/MY09 primers [36] (Table **4**)  Oligonucleotides sequences used in this workHPV*S100 A8S100 A9SPRR3NICE-3NICE-4GAPDH
Genes (18): S100A10 S100A7 S100A4 ILF2 S100A2 SPRR2A S100A11 TPM3 S100A9 S100A8 ADAR LCE3D SPRR1B JTB SPRR3 S100A6 IVL SLC39A1

Column: 1471-2164-6-130-S1.xls-tags_shared_in_fibroblast_SAGE-Cluster_ID
Caption: Additional data file 1Tags shared between fibroblast and cervix. Tags founded in SAGE_cervix_normal_B_1(30418 tags) BJ dermal fibroblasts (57573 tags) and SAGE_cervix_normal_B_1 (30418 tags). Ubiquous tags were deleted in both libraries. BJ dermal fibroblast library was derived from neonatal foreskin primary fibroblasts cultured in Ham's F10 medium supplemented with 10% fetal bovine serum, 100 U/ml penicillin, and 100 ug/ml streptomycin. Library was developed by Agnes Baross at British Columbia Genome Sciences Centre. Columns are: Gene TAG, Cluster ID and Gene Name  Click here for file
Genes (765): SUMO2 PCSK1 ANTXR1 AASDHPPT COL7A1 CD37 EGR1 SEPTIN2 CHORDC1 EWSR1 PDCD4 CLDN10 CASC3 FRMD6 STIM1 BET1L COL6A2 FKBP14 FUBP1 RGPD8 NPTN SPOCK1 BUB3 PNMT CNN1 EPS15 THBS1 NPFF CDCA4 RANBP2 KRT10 CAPG KIAA1328 COL6A3 PIGB PI4KB ACO2 DERL2 ZC4H2 CHST3 PEA15 DNAJA1 PGRMC1 UBQLN2 TRAPPC3 LSM4 YWHAZ MLPH RAD23B GLUL TNRC6A KCNN3 SERPINE2 GOLGA1 LMOD1 EMILIN1 SLC35E3 NRP1 RNF4 PPP2CB TMEM59 COL18A1 SLBP SH3GL2 CD44 ZDHHC4 POLD1 ZFP36 SFTPC MAN2A2 AK1 BRWD1 TMEM165 PLCG2 CAB39 MRPL22 IDE RAB2A TOP2B RPS3 NEURL1 SOD1 MCCC1 UBE2V2 DUSP1 MAGED1 CLK4 LZTR1 VSIR HIBCH RPS20 VDAC3 DDRGK1 TMEM185A PIAS1 SRSF2 PITHD1 HNRNPH3 RPL34 TPT1 SLC25A22 RPS27A TIMM17A CD53 ERI3 SF3B6 SF3A1 IMP3 FAM120A ZNRD2 DNAAF9 KRT19 UBR4 WSB1 CLPTM1L ARL6IP1 PPP1CB SF3A3 ATP5IF1 NID1 IGFBP5 NMD3 HINT1 HSPE1 SYAP1 UACA MRTFA PARK7 UBXN11 CSNK1A1 NFKBIE ZNF346 TARDBP PRDX4 LRP1 MMP14 JUN ASB1 EEF2K SERBP1 WDR1 DCBLD2 MED15 TXNIP LTBR ZNF521 SLAMF7 CPXCR1 FRA10AC1 TOMM70 ANXA5 HTR1D IRF3 RRBP1 NR4A1 CALD1 ESD UBE2B RANBP1 AMOTL2 TRAPPC4 STARD7 SEC22B LY6E MS4A7 DYNLRB1 API5 BAZ2A APLP2 TOP1 AIMP1 CALM1 NFIL3 STRAP FZD7 TIMM21 LGALS1 UBE3A NUTF2 TTC3 TRAPPC12 MTX1 LAPTM4A ST3GAL4 ID2 NAGK RGS10 TIMP2 APP MESD SLC1A5 TTF1 FHIP2A PRRT1 SULF1 ATP2A2 IK EPHX1 PRDX2 IL17RB FLRT2 RPL3 CHRDL1 IVNS1ABP UPF2 LAMA5 STX2 TAT TMED2 PLOD2 TRIM2 TULP3 FKBP9 DBN1 HP1BP3 KIDINS220 IPPK CAPN2 MASP1 FAM89B CIDEC TMEM230 SERPINB2 TM4SF1 SETD7 WDR13 CUL2 FOXF2 COL4A1 PIGS TOLLIP HNRNPU UQCR10 UBAC2 METTL3 MYL9 ZER1 HSPB7 HNRNPA1 DKK3 PI4KA PKMYT1 ASS1 DPYSL2 MRPL19 PKD1 ROCK1 TRPM4 ASCC3 CRAMP1 STAT6 GBP3 SEMA4C ABI1 PDXK SPECC1 CNNM1 MOB4 PLPP3 FGFR1 H3-3B SFRP1 CHD2 FBXO17 EMC2 FCRL5 RBFOX2 TSPYL1 NEXN GJA1 IFI6 RPS23 PDHA1 RPL4 FKBP4 RASSF7 PPP1R18 SUCLG1 HNRNPK NDUFA5 CLC APBB1 SNRPE PTK7 IFI35 PLIN2 RAD51B WDR11 ID3 PTBP2 OGA PGS1 PSMC5 BHMT2 HSPA9 GNAT1 JPT1 GPNMB RPL11 IGFBP7 LRRC8A GAK EHD2 RPL7 SCML1 TPM1 TYMS SH3BGRL TFDP1 EIF4EBP2 SRGAP1 LSM10 ODC1 RPS15A FBN1 EGFL7 MED31 IGFBP4 ACO1 NUCLEOLIN CSPG4 RPS14 LSM14B CKB TPBG PPP4C ARHGAP10 PHC2 PRKD2 GFER AKT3 MDK SERF1A LTBP2 WDR3 SAT2 LMO4 SORBS1 NANS SYPL1 PPT1 COL3A1 SYNC MORF4L1 DDX39A MGAT1 PGRMC2 RAC1 ADAM9 POLR1H PC FSTL1 ENC1 GLUD1 RPS18 PTN RPL30 CTSB POLK RRAGA NUP153 ZFAND5 PGD GNG11 TPRA1 BRK1 IFRD1 KPNA4 FASTK CDK10 CCDC47 GOPC CNN3 RPL13 MFF SIN3B NUDC DPYSL3 RPL23 MAP4K4 PSMC6 MAP2K1 SMTN SNX9 GMFB HNRNPH1 ANXA11 B4GALT5 NFKBID MFAP4 TRIOBP RHOQ NREP PCMT1 TFEB ATP6V1E1 KCTD10 NOLC1 UTP18 MRPL32 HNRNPR GLO1 HSP90AA1 AKIP1 RPLP2 CASP6 USP11 PPIB C1orf21 DYRK1A NFE2L2 DGCR6 EMP3 TUBB6 HACL2 PRRC2C LAMP2 ST3GAL3 TWF1 DCN MSX1 RBPJ PIK3R1 E2F5 HDDC2 FASN MRC2 TARS1 FSTL3 CNP SERINC3 HMGN2 SMARCA4 PAICS MAGI3 NPM1 PAPSS2 PPP3CB GOLPH3 AP1G1 ATP6V1G1 EEF1A1 ZFP36L1 PGK1 SLC35B1 CDKN2D APOBEC3A PHLDA1 HEXB AGA GAS1 EIF2AK1 APMAP PABPN1 RPS29 COL1A2 EID1 CRKL TNIP2 SRGAP2 RC3H2 ABI3BP CRMP1 FCMR ABCC3 CACNB3 HNRNPUL1 TRAP1 NSDHL PITPNA IL1R1 BIRC6 RAB11A MRPS11 CITED2 UNC119 ITGA8 ZEB2 MAP4 DNASE1L1 SLC17A1 NR1H2 SLC38A2 LGALS3 SBDS RAB32 FOXF1 PSMA4 ITSN1 NOP58 GNA13 KRAS PSMD10 HTATIP2 DPYD MAD1L1 SIRT7 FBLN1 PLXNB1 CXCL12 MAP3K3 CD81 DDOST RCN2 MRPL58 LYPLA1 RPS19 BAG3 RNPS1 RALBP1 BRD2 RPSA CCNL1 PAM CD276 CBX1 G6PC1 UGP2 RABL2A MAP2K7 NKTR KLHDC3 CCDC6 TNPO1 TAF15 NNMT IER2 TRIM8 KDELR1 ANKH SELENON CCND1 PTGIR PABPC1 ATP2B4 FSCN1 ARSD ITGA6 HEBP2 HSPB1 DNTTIP1 PTPRF TNIP1 TPI1 ATP5PF CLIC4 SMIM11 PTTG1IP RILP DLC1 SNU13 KLF6 DVL2 SDC2 BCAM SEC63 PAX6 COL1A1 PTMA G3BP1 NME4 PTPN23 ITCH NCS1 UBE2E3 PPP1R12C XRN2 DUSP14 CD93 PRRC2B COPB1 CENPH COL5A1 CCN1 SLC39A1 EIF2B1 GNPAT NDUFS2 NUP98 SH2D3A MCM7 EFTUD2 RAD51C SMARCC2 YIPF5 ZMYM4 TAX1BP1 EIF3E PMM1 CANX BCLAF1 ATP1A1 BCAR1 HNRNPDL RPS8 RPL32 CDK14 RO60 ITGAV LXN PHF11 EFEMP1 RIPK2 MYH9 UBE3B RABAC1 NRSN2 PXN NAP1L1 RMDN1 FBLN2 FBXW11 RPL18A MYO1C CTDSP1 SRF PDAP1 COL15A1 EIF3A FLNB YIPF1 NUB1 DLD BZW2 DDX5 TOPORS MDH2 BAD MRPS5 ITFG1 GRK5 SAFB HSPB2 NR2F2 CRCP PTGR1 LARP4B GSDMB PHLDA3 ENO1 CDK2 TNFSF15 CSE1L PCBP4 NDUFS3 SLC25A5 CIRBP CILK1 BEX3 VAPA PSAP POLG CCR2 PJA1 BASP1 CRABP2 LDHB TNFRSF11B LUC7L3 PDPK1 ARF6 TMSB4X SF1 PNPLA2 SUN2 YWHAG MFAP2 TIMP3 TRAF4 SET SORBS3 COQ4 GTF2F1 MRPL38 TAS1R1 CDIPT AK7 MMP2 MPST UBE2D3 NBL1 NDUFB5 CUL1 GABARAP KLF2 U2AF1 HNRNPD TMEM205 CLK1 TLCD3A PHGDH ELN PDGFRB TBCB CUL4A CARF ZFPM2 SART3 CTDSPL APOBEC3C IRS2 FHL1 GAS2L1 DHX30 RAB31 MFGE8 HUWE1 PTPRA PGM3 HMGN4 HLA-E SEPTIN7 KCNA4 NOP16 ARHGAP1 TSPAN3 CKS1B UCKL1 CDC42BPB VAMP2 FCGRT ATP6AP1 SSR1 CD40 EMD BTBD1 CAV1 SEC22C DLG2 PSPC1 CAD CHCHD5 MAF1 CCN2 TXNRD1 IPO9 MYO15B FEZ2 DNAJB6 ATF6B SMAP1 APEX1 SH3YL1 UBE2G2 STT3A BNIP3L DDX3X RBM3 PPP1R3A XBP1 RPL12 CEBPB CFL1 ARL6IP5 DHRS7 KGD4 AK2 MST1R RUFY1 CCT3 CTDNEP1 MMP7 TAGLN APOH PRPF6
